Paper: PMC11754086 (part 4 of 4)
Gene lists read by software from the paper's tables and supplementary files (Rummagene). Names were converted to human gene symbols, whatever the organism studied; row order is not kept.

Column: mmc5.xlsx-Intra-muscular_FB_SC_DEGs-Gene
Genes (741): A2M ABCA6 ABCA9 ABCB1 ABCC4 ABCG2 ABI3BP ABL2 ABR ACER3 ACKR1 ACSM3 ACSS3 ACTA2 ACTN1 ACTN4 ADAM15 ADAM33 ADAMTS2 ADAMTS4 ADAMTS5 ADAMTS9 ADCY4 ADD3 ADGRG1 ADGRG4 ADGRL4 ADH1B ADHFE1 ADIRF ADM AEBP1 AFAP1 AGTR1 AHR ALDH1A1 ALDH1L1 AMOTL1 ANG ANGPT1 ANGPTL1 ANGPTL2 ANKS1A ANO2 ANTXR2 AOX1 AP1S2 APOLD1 AQP1 ARAP3 ARHGAP10 ARHGAP17 ARHGAP23 ARHGAP24 ARHGAP26 ARHGAP29 ARHGAP31 ARHGEF3 ARID5A ARL5B ASAP1 ASB13 ATF3 ATP11A ATP11C ATP1A1 ATP8B1 B4GALT5 BACE2 BACH1 BAG3 BAZ1A BCAM BCAT1 BCL2 BCL2L1 BCL3 BCR BDKRB2 BHLHE40 BICC1 BICD1 BMP4 BMPR2 BST2 C11orf96 C15orf61 C1QTNF7 C1R C1S C3 C7 CAB39L CADPS2 CALCRL CAMSAP2 CARD8 CASKIN2 CATSPERB CAV2 CAVIN2 CCDC3 CCDC68 CCDC80 CCL14 CCL23 CCN5 CCNYL1 CCSER1 CD248 CD55 CD74 CD82 CD93 CDA CDC42EP3 CDH5 CDK17 CDKN1A CELF2 CEMIP2 CEP112 CFD CFI CHN1 CHRDL1 CHST7 CHSY1 CILP CLDN5 CLEC14A CLEC1A CLIC2 CLSTN2 CMIP CMTM8 CNKSR3 CNTFR CNTNAP3B COL14A1 COL15A1 COL4A3 COL4A4 COL5A2 COL6A1 COL6A2 COL6A3 COLEC12 CORO1C COTL1 CPE CPNE8 CPT1A CPVL CPXM2 CREM CRIM1 CRIP2 CSGALNACT1 CSRNP1 CSRP2 CTNNAL1 CTSC CXCL12 CYP1B1 CYP4B1 CYRIA CYTH1 CYYR1 DACH1 DCLK1 DCN DENND2A DGKH DIPK2B DNAJC18 DNER DNM1 DNM3 DOC2B DOCK4 DOCK9 DPT DUSP23 DUSP5 EBF3 ECM1 ECSCR EDIL3 EFNA1 EFNB2 EGFL7 EHBP1L1 EHD4 ELK3 ELMO1 ELOVL5 ELOVL7 EMCN EML4 EMP1 ENDOD1 ENG ENPP2 ENTPD1 EPAS1 EPB41L3 EPB41L4A EPHA3 EPHA4 EPHB4 ERF ERG ESAM ESR1 ESYT2 ETS1 ETS2 ETV6 EVA1C EVC2 EXOC6 F8 FABP5 FAIM2 FAM107B FAM110B FAM171A1 FAM241A FAR2 FBLN1 FBLN5 FBXO34 FCHSD2 FGD5 FIBIN FIGN FLI1 FLNB FLOT1 FLT1 FMOD FNBP1L FNIP2 FOSB FOSL1 FOXC1 FOXP2 FRMD4B FRY FXYD1 FXYD5 FZD6 GALNT18 GARRE1 GAS1 GAS7 GATA2 GATAD2A GBP4 GCH1 GFOD1 GFRA1 GHR GIMAP1 GIMAP4 GIMAP5 GIMAP6 GIMAP7 GIPC2 GJA1 GLI3 GLP2R GMDS GMFG GNA14 GPC4 GPC6 GPM6A GPNMB GPX3 GRAMD1A GRAMD2B GRB10 GSTM5 H2AX HBEGF HDGFL3 HEG1 HES1 HIF1A HIPK2 HIPK3 HIVEP2 HK1 HLA-B HLA-DMA HLA-DPA1 HLA-DPB1 HLA-DQA1 HLA-DQB1 HLA-DRA HLA-DRB1 HLA-F HNMT HPCAL1 HPGD HS3ST1 HS3ST2 HSPA1B HSPA2 HSPG2 HTRA3 HYAL2 ICA1 ICAM1 ICAM2 ID1 IER2 IER3 IER5 IER5L IFI27 IFNAR2 IGFBP6 IGSF10 IL13RA1 IL16 IL3RA IL4R IL6 INPP1 INPP4B IP6K2 IQCJ-SCHIP1 IRF1 ISG15 ITGA5 ITGA6 ITGA8 ITGA9 ITGB4 ITPKC ITPRID2 ITPRIP IVNS1ABP JAM2 JCAD JUNB KALRN KANK3 KBTBD2 KCNB1 KCTD12 KDM6B KDR KIAA0408 KLF10 KLF11 KLF15 KLF2 KLF4 KLHL2 KRT13 KRT18 KRT19 LAMA2 LAMA5 LDB2 LDLR LDLRAD3 LDLRAD4 LEPR LGALS3BP LIFR LIMCH1 LIMS2 LMBR1 LMCD1 LMO2 LMO3 LOXL2 LPCAT4 LRCH1 LRMDA LRP1 LRP5 LRRC1 LRRC32 LRRC8A LRRFIP1 LRRN4CL LUZP1 LY96 MAGI1 MALL MAMDC2 MAML2 MAP3K11 MAP3K5 MASP1 MAST4 MAT2A MATN2 MBP MCAM MCF2L MCTP1 MDFIC MECOM MEF2A MEF2C MEIS1 MET MFGE8 MFHAS1 MGAT4A MGAT5 MGP MGST1 MGST2 MIDN MITF MLF1 MMP23B MMRN1 MMRN2 MOB3B MPZL2 MRTFB MSN MSR1 MSRA MT1M MT2A MTHFD1L MUSK MX1 MYCT1 MYH11 MYH9 MYLK MYO10 MYO1E MYOC MYRIP NALF1 NDRG1 NECTIN2 NEDD4L NEDD9 NEGR1 NEURL1B NFATC1 NFATC2 NGF NHERF2 NIBAN2 NID1 NID2 NLK NOSTRIN NOTCH1 NOVA1 NOX4 NPDC1 NR2F2 NR4A1 NR4A2 NRARP NRN1 NRP1 NTN4 NUAK1 NXN OGN OLFM1 OLFML3 OMD OSBPL10 PALM2AKAP2 PALMD PAMR1 PARP14 PAWR PBX3 PCDH17 PCDH18 PCDH9 PCGF2 PCOLCE PCOLCE2 PDE1A PDE2A PDGFRA PDLIM3 PDLIM5 PDZRN4 PEAK1 PECAM1 PELI1 PGM5 PHACTR1 PHACTR2 PHLDA1 PI16 PICALM PID1 PIEZO1 PIK3C2A PIK3R1 PIK3R3 PIM3 PITPNC1 PKP4 PLAT PLBD1 PLCB4 PLEKHB2 PLEKHG1 PLEKHO2 PLTP PLVAP PLXDC2 PLXNA2 PLXND1 PNP PODN PODXL POSTN PPARD PPP1R13B PPP1R15A PPP1R16B PPP2R5A PRELP PRKCH PRKD2 PRR16 PRXL2A PSMB8 PSMB9 PTGFR PTN PTPN14 PTPRB PTPRE PTPRS QSOX1 RAB27A RAI14 RALGAPA2 RALGDS RAMP2 RAMP3 RAPGEF1 RAPGEF3 RAPGEF4 RAPGEF5 RARRES2 RASA4 RASAL2 RASIP1 RASSF4 RBP1 RCAN1 REDIC1 RELB RERG RFX2 RGMA RGS16 RHOBTB3 RHOU RIMKLB RIPOR1 RNASE1 RNASE4 RND1 RNF138 RNF19B RPGR RYBP RYR3 S1PR1 SAMHD1 SBNO2 SCARA5 SCD5 SCN7A SEC11C SEC14L1 SELE SELP SEMA4A SEMA6B SERPINA3 SERPINB9 SERPINF1 SERPING1 SERTAD1 SFRP1 SFRP2 SGCD SGK1 SH3BGRL2 SH3D19 SH3RF3 SHANK3 SHB SHC1 SHE SHROOM4 SIK3 SINHCAF SIPA1L1 SLC16A3 SLC20A1 SLC24A3 SLC25A25 SLC25A29 SLC2A13 SLC2A3 SLC41A1 SLC44A2 SLC8A1 SLCO2A1 SLCO4A1 SLIT2 SLIT3 SMAD6 SMAD7 SMAD9 SMOC2 SNCG SNRK SNTG2 SNX25 SOCS3 SORBS1 SORBS2 SOX18 SOX7 SPATA6 SPNS2 SPOCK1 SPON2 SPRY2 SPTLC2 SRGN SRPX2 SSH1 ST6GAL1 ST6GALNAC3 STC2 STEAP2 STIM2 STING1 STMN1 STOX2 SULF2 SUSD6 SVEP1 SVIP SWAP70 SYNE2 SYNGR2 SYNPO TACR1 TAGLN TAMALIN TANC1 TANC2 TBC1D1 TBC1D8 TC2N TCIM TCN2 TEK TENT5A TES TGFB1 TGM2 THBD THSD7A TIAM1 TIE1 TIMP4 TINAGL1 TIPARP TJP1 TLL1 TLN2 TM4SF1 TMEM255B TMEM87B TMEM88 TMOD1 TMTC1 TNFAIP1 TNFAIP6 TNFRSF10B TNFRSF10D TNFRSF1B TPD52L1 TPM2 TPM3 TPRG1 TPST2 TRIB1 TSC22D1 TSC22D2 TSPAN14 TSPAN18 TSPAN7 UBE2S UGCG UPP1 USP36 UST VASP VCAM1 VEGFD VGLL3 VIT VOPP1 VPS13A VPS37B VWA1 VWF WARS1 WNT2B WWTR1 YES1 ZC3HAV1 ZFAND3 ZFHX4 ZFP36 ZNF385D ZNRF1 ZSWIM6

Column: mmc5.xlsx-Fibroblast_CXCL14hi_SC_DEGs-Gene
Genes (487): A2M ABCA10 ABCA8 ABCB1 ABCC4 ABCC9 ABCG2 ACKR1 ACTN1 ACTN4 ADAM15 ADAMTS15 ADAMTS9 ADCY3 ADCY4 ADGRG1 ADGRL4 ADIRF AFAP1 AGTR1 ALDH1A1 ALKAL2 ANGPTL1 ANGPTL4 ANKFN1 ANO2 ANPEP AOX1 AP1S2 APOD APOE APOL4 APOLD1 AQP1 ARHGAP23 ARHGAP29 ARHGAP31 ARHGEF3 ARID5A ARL15 ASAP1 ATP11C ATP8B1 B3GLCT B4GALT5 BCAM BCL3 BCR BDKRB2 BHLHE40 BICC1 BICD1 BMPER BMPR2 CACNA2D3 CALCRL CAV2 CAVIN2 CCDC3 CCDC68 CCL14 CCL23 CCSER1 CD55 CD74 CD9 CD93 CDC42EP3 CDH5 CDK17 CEMIP2 CFI CHN1 CHRDL1 CIDEC CLDN11 CLDN5 CLEC14A CLSTN2 CMIP CNKSR3 CNTFR COBLL1 COL12A1 COL8A1 CORO1C CPNE8 CPXM2 CRIM1 CRIP2 CRLF1 CRY1 CSGALNACT1 CSRP2 CTNNAL1 CTTNBP2NL CXCL12 CXCL14 CYTH1 CYYR1 DACH1 DCLK1 DGKH DHCR24 DHRS3 DIPK2B DNAJC18 DNM3 DOC2B DOCK4 DOCK9 DUSP5 DUSP6 EBF2 ECSCR EFEMP1 EFNA1 EFNB2 EGFL7 EHBP1L1 EHD4 ELK3 EMCN ENG ENPP2 ENTPD1 EPAS1 EPB41L4A EPHA4 EPHB4 ERG ESAM ETS1 ETS2 EXOC6 EYA2 EZR F8 FABP5 FAM107B FAM171A1 FAM227B FAM241A FAR2 FCHSD2 FGD5 FGF10 FGF7 FLI1 FLNB FLT1 FNBP1L FNIP2 FOSL1 FOXC1 FRMD4A FRMD4B FRY FZD6 GALNT15 GALNT18 GARRE1 GATA2 GBP4 GFOD1 GHR GIMAP4 GIMAP7 GIPC2 GJA1 GMDS GMFG GNA14 GPC3 GPM6A GRB10 GRK5 HDGFL3 HEG1 HHIP HIPK3 HIVEP2 HLA-DMA HLA-DPA1 HLA-DPB1 HLA-DQA1 HLA-DRA HLA-DRB1 HLA-F HPCAL1 HS3ST2 HSPA2 HSPB2 HSPB6 HSPG2 HYAL2 ICA1 ICAM1 ICAM2 ID4 IER3 IFI27 IFNAR2 IGF1 IGF2 IGFBP7 IGFLR1 IL11RA IL3RA IL4R INMT INPP1 INPP4B IQCJ-SCHIP1 ISM1 ITGA5 ITGA6 ITGA8 ITGA9 ITGB4 ITPR1 ITPRID2 ITPRIP IVNS1ABP JAM2 KALRN KANK3 KAZN KBTBD2 KCNN3 KCTD12 KDR KLF10 KLF11 KLF2 KLF7 KLHL2 KRT13 KRT19 KRT222 LAMA5 LAMB1 LDB2 LDLRAD4 LIMCH1 LIMS2 LMBR1 LMO2 LOXL2 LPAR1 LPCAT4 LRCH1 LRP5 LRRC1 LRRC32 LRRFIP1 LRRN3 LUZP1 MAGI1 MAP3K11 MAPRE2 MAST4 MAT2A MCAM MCTP1 MECOM MEDAG MEF2C MET MFHAS1 MGAT4A MGP MGST2 MIDN MMRN1 MMRN2 MPZL1 MPZL2 MRTFB MSN MSRB3 MT1E MT1G MT1M MT1X MTHFD1L MYCT1 MYH11 MYH9 MYLK MYO10 MYO1E MYRIP NALF1 NAV2 NECTIN2 NEDD4 NEDD4L NEDD9 NEURL1B NFATC1 NFATC2 NGFR NHERF2 NLK NNMT NOSTRIN NOX4 NPDC1 NRARP NRP2 NTN4 NTRK2 NUAK1 NXN ODC1 OSBPL10 OSR1 PALMD PCDH17 PCDH7 PDE2A PDE7B PDGFRL PDK3 PDLIM3 PDLIM5 PEAK1 PECAM1 PELI1 PGM5 PHACTR2 PHGDH PICALM PIEZO1 PIK3C2A PIK3R3 PITPNC1 PKDCC PKP4 PLA2G2A PLAT PLCB1 PLCB4 PLCL2 PLEKHF1 PLEKHG1 PLEKHO2 PLVAP PLXNA2 PNP PODN PODXL POSTN PPFIBP1 PPP1R13B PPP2R5A PREX2 PRKAR2B PRKCH PRKD2 PROCR PRRX1 PRXL2A PTGFR PTPN14 PTPRB PTPRE RAB27A RAI14 RALGAPA2 RALGDS RAMP3 RAPGEF4 RAPGEF5 RARB RARRES1 RASA4 RASAL2 RASD1 RASIP1 RFX2 RGMA RHOJ RHOU RNASE1 RND1 RPGR RYBP RYR3 S1PR1 SCD5 SEC14L1 SELE SELP SEMA3E SERPINF1 SERPINF2 SETBP1 SGK1 SHANK3 SHB SHE SHOX2 SHROOM4 SLC25A25 SLC7A2 SLCO2A1 SNRK SNTG2 SOBP SORBS2 SOX18 SPNS2 SPOCK1 SPTLC2 SRGN SRPX SSH1 ST6GAL1 ST6GALNAC3 STEAP4 STK17B STOX2 SUSD6 SVEP1 SWAP70 SYNE2 SYNGR2 TACR1 TAMALIN TANC1 TANC2 TBC1D1 TCN2 TEK TES TGFBI TGM2 THBD THSD7A THY1 TIE1 TINAGL1 TJP1 TLL1 TM4SF1 TMEM100 TMEM119 TMEM150C TMEM255B TMEM45A TMEM88 TMTC1 TMTC2 TNFAIP1 TNFRSF10B TNFRSF10D TPD52L1 TPM2 TPST2 TRIB1 TRIM69 TSC22D1 TSC22D2 TSHR TSKU TSPAN14 TSPAN18 TSPAN7 TSPAN8 TSPAN9 TTC39C TTPAL UPP1 VIT VOPP1 VPS13A VWA1 VWF WARS1 WNT11 WNT2B WWTR1 ZNF385B ZNFX1 ZNRF1

Column: mmc5.xlsx-Endothelial_Cell_SC_DEGs-Gene
Genes (851): ABCA1 ABCA10 ABCA6 ABCA8 ABCA9 ABCB1 ABCG1 ABCG2 ABI3 ABI3BP ACER3 ACKR1 ACKR3 ACSS3 ACTA2 ADAM15 ADAM33 ADAMTS2 ADAMTS5 ADCY3 ADCY4 ADD3 ADGRB3 ADGRD1 ADGRF5 ADGRG1 ADGRG6 ADGRL2 ADGRL4 ADH1B ADH5 ADI1 ADM ADRB2 AEBP1 AFAP1 AFAP1L1 AGTR1 AKR1C1 ALDH1A1 ALDH2 ANG ANGPT1 ANGPTL1 ANGPTL2 ANK2 ANKRD29 ANKRD35 ANKS1A ANO2 ANTXR1 ANTXR2 ANXA6 AOX1 AP1S2 APCDD1 APOD APOLD1 AQP1 ARAP3 ARHGAP10 ARHGAP24 ARHGAP26 ARHGAP31 ARHGAP6 ARHGDIB ARHGEF15 ARHGEF28 ARHGEF3 ARID5B ASAP1 ATP11C ATP8B1 AXL BACH2 BAMBI BASP1 BCAT1 BGN BHLHE40 BICC1 BIN1 BLVRB BMPR1A BMPR2 BMX BNIP3L BTN3A2 C11orf96 C12orf57 C15orf61 C1QTNF7 C1R C1S C3 CAB39L CACNB2 CADPS2 CALCRL CALD1 CAMK2N1 CARD8 CASKIN2 CATSPERB CAVIN2 CBR1 CCDC107 CCDC3 CCDC68 CCDC80 CCDC85A CCL14 CCL23 CCN1 CCSER1 CD200 CD248 CD44 CD68 CD74 CD93 CDA CDC42EP3 CDH5 CDK14 CDK17 CDKN1C CEBPB CELF2 CEMIP2 CEP112 CEP126 CFD CFH CFI CHD7 CHN1 CHST11 CILK1 CILP CITED2 CKB CLDN11 CLEC11A CLEC14A CLEC1A CLIP4 CLMP CMIP CMTM8 CNTN4 CNTNAP3B COL12A1 COL14A1 COL15A1 COL16A1 COL1A1 COL1A2 COL3A1 COL4A4 COL5A1 COL5A2 COL6A1 COL6A2 COL6A3 COLEC12 CPLX1 CPXM2 CREB5 CREG1 CREM CRHBP CRIP1 CRISPLD2 CRYAB CSRP1 CTDSPL CTSF CTSK CUTC CXCL12 CXCL14 CYB5A CYBA CYBRD1 CYGB CYP4B1 CYTH1 CYYR1 DCLK1 DCLK2 DCN DCXR DDR2 DIPK1B DIPK2B DISC1 DLL1 DLL4 DMD DNAJC18 DNM3 DNPH1 DOC2B DOCK11 DOCK4 DOCK9 DPT DSE DSP DST DUSP23 DUSP6 DYSF ECSCR EDN1 EFEMP1 EFEMP2 EFHD1 EFNA1 EFNA5 EGFL7 EGFR EHD4 EIF4EBP1 ELK3 ELL2 ELMO1 ELN ELOVL7 EMCN EMILIN1 EMP3 ENG ENTPD1 EPAS1 EPB41L3 EPB41L4A EPHA2 EPHA3 EPHA4 EPHB4 EPS8 ERG ESAM ESR2 ETS1 EXOC3L2 F10 F2R F3 F8 FAM110D FAM13A FAM167B FAM171A1 FAM227B FAM241A FAR2 FBLN1 FBLN2 FBLN5 FBXO17 FBXO32 FEZ1 FGD5 FGD6 FGF7 FGFR1 FHL1 FIBIN FKBP7 FLI1 FLNB FLT1 FMOD FN1 FNBP1L FOXF1 FOXP2 FRMD3 FRMD4B FRY FST FSTL1 FSTL3 FTH1 FTL FUCA2 FXYD1 FXYD5 FZD6 G6PD GADD45G GALNT15 GALNT18 GARRE1 GAS1 GAS7 GATA2 GBP4 GCHFR GCSH GEM GFPT2 GFRA1 GHR GIMAP1 GIMAP4 GIMAP5 GIMAP6 GIMAP7 GIMAP8 GIPC2 GLI3 GLIPR1 GLIPR2 GLT8D2 GLUL GMFG GNA14 GPC6 GPM6A GPNMB GPX3 GRB10 GSN GSTM3 GSTM5 GYPC H2AJ HDAC9 HDDC2 HDGFL3 HEG1 HES1 HIGD1A HLA-DMA HLA-DMB HLA-DPA1 HLA-DPB1 HLA-DQA1 HLA-DQB1 HLA-DRA HLA-DRB1 HLA-F HNMT HOXB7 HOXD8 HPGD HS3ST2 HSD11B1 HSPA2 HSPB6 HSPG2 HTRA1 HYAL2 ICA1 ID1 ID4 IFI27 IGF1 IGFBP3 IGFBP5 IGFBP6 IL13RA1 IL15 IL16 IL3RA IL4R INAFM1 INHBB INPP1 INPP5D IQCJ-SCHIP1 IRS1 IRS2 ISLR ITGA2 ITGA6 ITGA9 ITGB4 ITGB5 ITGB8 ITGBL1 JAM2 KALRN KANK2 KANK3 KAZN KCNN3 KCNT2 KDR KIFC3 KLF10 KLF11 KLF15 KLF2 KLHL2 LAMA2 LAMA5 LARP6 LCN6 LDB2 LEF1 LGALS1 LGALS3BP LIFR LIMCH1 LIMS2 LMBR1 LMO2 LMO3 LMOD1 LOXL2 LPAR1 LPAR6 LPCAT4 LRATD2 LRCH1 LRFN5 LRMDA LRP1 LRP5 LRRC1 LRRC32 LRRC8C LRRN4CL LSAMP LSP1 LTBP1 LTBP4 LUM LUZP1 LYN MAF MAGI1 MALL MAMDC2 MAML2 MANSC1 MAP1B MAP3K1 MAP3K11 MAP3K20 MAP3K5 MAP3K6 MAPK10 MATN2 MCF2L MEDAG MEF2A MEF2C MEIS1 MEOX1 MET MFAP4 MFAP5 MFGE8 MFSD6 MGAT4A MGP MGST1 MGST2 MITF MLKL MMP14 MMP2 MMP23B MMP28 MMRN1 MMRN2 MOB3B MPZL1 MPZL2 MRC2 MRTFB MSX1 MT1E MT1M MT1X MT2A MVB12B MXRA7 MXRA8 MYCT1 MYH11 MYH9 MYL9 MYLK MYO10 MYO18A MYO5C MYOC MYRIP NAGLU NBL1 NDN NDRG1 NECTIN2 NEDD9 NEGR1 NEURL1B NEXN NFIX NIBAN1 NID1 NIT2 NLGN1 NLK NME4 NOL4L NOSTRIN NOTCH1 NOTCH2 NOVA1 NOVA2 NPDC1 NR2F1 NR4A3 NR5A2 NRN1 NRP1 NT5C NUAK1 NUPR1 NXPE3 OGN OLFM1 OLFML3 OMD ORAI1 OSR2 P3H2 P4HA2 PALLD PALMD PAMR1 PAPSS2 PARD3 PCDH1 PCDH17 PCDH18 PCDH9 PCED1B PCNX2 PCOLCE PCOLCE2 PDE10A PDE1A PDE2A PDE3A PDGFRA PDGFRB PDIA5 PDK4 PDPN PDZRN3 PDZRN4 PECAM1 PGD PHGDH PHLDB1 PHLDB2 PI16 PICALM PID1 PIEZO1 PIK3C2A PIK3R1 PIK3R3 PILRA PIP4P2 PITPNC1 PKDCC PKN3 PKP4 PLA2G2A PLAC9 PLAGL1 PLAT PLCB4 PLCL1 PLCXD3 PLEKHA5 PLEKHA7 PLEKHG1 PLEKHO2 PLTP PLVAP PLXNA2 PLXND1 PMM1 PODN PODXL POSTN PPL PPM1F PPM1L PPP1R13B PPP1R16B PPP2R5A PRCP PRELP PRICKLE2 PRKAR1B PRKAR2B PRKCA PRKCH PRKD2 PRR16 PRRX1 PRRX2 PRXL2A PSD3 PTGR1 PTK2B PTN PTPN13 PTPN14 PTPRB PTPRD PTPRE PTPRS QSOX1 RAB11FIP5 RAB31 RAB34 RAB3C RAI14 RAI2 RALGAPA2 RALGDS RAMP3 RAPGEF3 RAPGEF4 RAPGEF5 RAPH1 RARRES1 RARRES2 RASA4 RASAL2 RASGRF2 RASIP1 RASL11A RASSF4 RBMS2 RBP1 RBP5 RBP7 RCAN2 RCN3 RDH10 REXO2 RFLNB RFX2 RGS2 RHOBTB3 RHOQ RHOU RNASE1 RNASE4 RND3 RNF125 ROBO4 ROR1 RPGR RPH3AL RUNDC3B RUNX1 RYR3 S100A4 S1PR1 SAMD12 SCARA5 SCARF1 SCPEP1 SDC2 SDC4 SDK1 SEC14L1 SELENBP1 SELENOM SELP SEMA3C SEMA3F SEMA6B SEPTIN6 SERPINA3 SERPINF1 SERPING1 SETBP1 SFRP1 SFRP2 SGCB SGCD SGCE SGCZ SGK1 SH2D3C SH3BGRL2 SH3D19 SH3PXD2B SHANK3 SHB SHE SHROOM4 SINHCAF SLC12A7 SLC19A2 SLC2A13 SLC2A3 SLC49A4 SLC7A8 SLC9A9 SLCO2A1 SLCO4A1 SLIT2 SLIT3 SLPI SMAD6 SMAD7 SMAGP SMIM14 SMPDL3A SNAI1 SNAI2 SNRK SNTG2 SNX18 SNX21 SOBP SOD3 SOX18 SOX5 SOX7 SPATA6 SPC25 SPNS2 SPOCK1 SPON1 SPON2 SPRY1 SPTLC2 SPTSSA SREBF1 SRPX2 SSPN ST3GAL4 ST3GAL5 ST6GAL1 ST6GALNAC3 STAB1 STC1 STEAP2 STK17B STOX2 STXBP6 SULF2 SVEP1 SWAP70 SYBU SYNE2 SYNGR1 SYNGR2 SYNPO2 SYT15 SYTL4 TACR1 TAGLN TAMALIN TANC1 TANC2 TAOK2 TBC1D2B TBC1D30 TBX3 TC2N TCEAL4 TCF21 TCN2 TEAD4 TEK TENT5A TESC TGFB1I1 THBD THBS1 THSD7A THY1 TIAM1 TIE1 TIMP1 TIMP4 TINAGL1 TLL1 TLN2 TLR4 TM4SF18 TMCC3 TMED3 TMEM176B TMEM204 TMEM255B TMEM273 TMEM44 TMEM45A TMEM87B TMEM88 TMEM98 TMTC1 TNFAIP1 TNFAIP6 TNFRSF10A TNFRSF10D TOX2 TPD52 TPD52L1 TPM1 TPM2 TPST2 TRPM6 TSKU TSPAN12 TSPAN14 TSPAN18 TSPAN7 TTC39C TTYH3 TWIST1 TWIST2 UNC5C UPP1 UST VASN VCAN VIT VPS13A VWA1 VWF WIPI1 XYLT1 ZBTB16 ZBTB46 ZEB2 ZFHX3 ZFHX4 ZNF331 ZNF366 ZNF385D ZNF521

Column: mmc5.xlsx-Arterial_Cell_SC_DEGs-Gene
Genes (459): AAK1 ABCA10 ABCA6 ABCA8 ABCA9 ABCC4 ABCG1 ABCG2 ABRACL ACKR1 ACKR3 ADAMTS5 ADAMTS6 ADAMTSL1 ADGRB3 ADGRD1 ADGRF5 ADH1B AEBP1 AFAP1L2 AIF1L AKR1B1 AKR1C1 ALDH1A1 ANG ANGPTL1 ANTXR1 ANTXR2 ANXA3 AOX1 APCDD1 APOD ARHGAP29 ARHGAP4 ARHGAP6 ARHGEF28 ARHGEF37 ARL15 ASRGL1 ASS1 ATP13A3 ATP2A3 ATP8A1 AXL BASP1 BCAT1 BHLHE40 BICC1 BMP6 BMX BOC C11orf96 C1QTNF1 C1QTNF7 C1R C1S C3 C7 CAMK2N1 CAP2 CARD16 CAV1 CC2D2B CCDC3 CCDC88C CCM2L CCN1 CCN2 CD248 CD58 CDC42BPA CDC42EP3 CDH13 CDH5 CDK14 CEBPD CFAP36 CFD CGNL1 CILP CITED4 CLDN10 CLDN15 CLDN5 CLEC11A CLEC14A CLMP CMTM8 CNOT6L CNTNAP3 COBLL1 COL12A1 COL14A1 COL1A1 COL1A2 COL21A1 COL3A1 COL4A4 COL6A1 COL6A2 COL6A3 COL8A1 COPZ2 CPE CPED1 CPNE2 CPNE5 CPVL CRACDL CRIM1 CRIP2 CRISPLD2 CRYAB CRYBG1 CSRP2 CTSK CTTNBP2 CTTNBP2NL CX3CL1 CXCL2 CYGB CYP26B1 DAB2IP DCLK1 DCN DCXR DDAH1 DDR2 DENND3 DEPP1 DGKE DHH DIPK1B DKK2 DLL4 DOCK6 DOCK9 DPT DSE EBF1 EDN1 EDNRB EFNB2 EGFL8 EGR3 EMILIN1 ENPP2 ENPP4 EPAS1 EXOC6 F3 FAM107A FAM174B FAM20A FBLIM1 FBLN1 FES FGF18 FGF2 FGF7 FGL2 FIBIN FILIP1 FKBP10 FLRT2 FN1 FOXP2 FUT8 FXYD1 GARRE1 GAS1 GAS2L1 GAS7 GCNT1 GCNT2 GFOD1 GFRA1 GGT5 GIMAP1 GIMAP4 GIMAP7 GJA1 GJA4 GJA5 GPC6 GPM6A GPNMB GPX3 GPX8 GRB14 GSG1 GUCY1A1 HBEGF HEY1 HEY2 HHEX HIC1 HIP1R HMCN1 HNMT HPCAL1 HSD17B12 HSPA12B HSPB6 HYAL2 ICAM2 IFI27 IFI44L IFI6 IGFBP3 IGFBP5 IGFBP6 IGFBP7 IL16 IL1R1 IL32 INPP5D IRF6 ISG15 ISG20 ISLR ITGA8 ITPR2 ITSN2 JAG1 JAG2 JCAD KAZN KCNJ2 KCNMB4 KCTD12 KIAA1217 KIAA1671 KIF13B LAMA2 LAPTM5 LARP6 LCN6 LGALS3BP LIMCH1 LMO2 LMO3 LPAR1 LRIG1 LRP1 LSAMP LSR LTC4S LUM LY75 MAFK MAMDC2 MAP2 MAST4 MECOM MFAP4 MFAP5 MFGE8 MGST1 MMP14 MMP2 MMP23B MMRN2 MPPED2 MT1X MXD4 MXRA8 MYEF2 MYOC NBL1 NEBL NEGR1 NES NEURL1B NHERF2 NICOL1 NID1 NKAIN2 NOS1AP NOS3 NOSTRIN NOTCH4 NOVA1 NR2F1 NR2F2 NRP2 NT5C NUDT14 NUPR1 OAF OCIAD2 OCLN OGN OLFML3 ORAI1 PALMD PAMR1 PCDH1 PCDH11X PCDH11Y PCOLCE PCOLCE2 PCSK5 PDCD4 PDE3A PDE7B PDGFD PDGFRA PDGFRB PDK4 PDPN PDZD2 PECAM1 PELI1 PHLDB2 PID1 PIK3C2B PIK3R3 PKN3 PLA2G2A PLAGL1 PLCXD3 PLD1 PLIN2 PLK3 PLLP PLPP1 PLPP3 PLXNA2 PODN PODXL PPM1D PPP1R16B PPP1R3B PPP1R9A PRDM16 PRELP PREX1 PRKAR2B PRKG1 PRKX PRR16 PRRX1 PTN PTPN14 PTPRB PTPRD PTPRJ QSOX1 RAMP2 RAMP3 RAPGEF1 RAPGEF5 RARRES1 RARRES2 RASGRF2 RBKS RDH10 RGS16 RGS3 RHOBTB3 RHOU RIMKLB RIPOR2 RNASE1 RNASE4 RNF144B ROBO1 ROR1 RPS6KA5 S100A9 S1PR1 SAMD12 SCARA5 SDC2 SDCBP2 SEC11C SEC14L1 SEL1L3 SEMA3C SEMA3F SEMA3G SERPINA3 SERPINE1 SERPINE2 SERPINF1 SERPING1 SFRP1 SFRP2 SGCD SH3RF2 SHE SHROOM1 SIPA1L1 SLC15A3 SLC16A7 SLC19A2 SLC25A29 SLC26A5 SLC2A13 SLC37A1 SLC45A4 SLC4A4 SLC9A9 SLIT2 SLIT3 SMAD6 SMAP2 SMPDL3A SOD3 SOX17 SPATA13 SPECC1 SPON1 SPON2 SPRY2 SRGN SSPN SSTR1 ST8SIA6 STK38L STMN1 SULF1 SULF2 SVEP1 SYN3 SYNJ2 SYNPO SYT1 SYT11 SYTL3 TANC2 TBC1D8 TECPR1 TENT5A TGFBR3 THSD4 THSD7A TIE1 TIMP1 TIMP3 TM6SF1 TMC7 TMEM273 TNFRSF1B TOX TRAK1 TSPAN2 TUSC3 TWIST2 USHBP1 UST VCAN VEGFC VIT WASF3 WIPF3 WNT2B XAF1

Column: mmc5.xlsx-Lymphatic_Cell_SC_DEGs-Gene
Genes (374): AASS ABCA8 ABCA9 ABCG1 ABO ACKR3 ACKR5 ADAM10 ADAM19 ADAM22 ADAMTS1 ADGRG3 ADH1B AFAP1L1 ANGPT2 ANKS1A ANTXR1 AOX1 APBA2 APCDD1 ARHGAP29 ARHGAP6 ARL4A ARRDC2 ART4 AXL B3GNT5 BCL6 BHMT2 BMP2K C11orf96 C17orf58 C1QTNF7 C1R C1S C1orf115 C3 C6orf141 C7 CAMK1 CARD10 CATSPERB CAVIN2 CBR3 CCL21 CCND1 CD248 CD34 CD36 CD47 CD9 CDC25B CDC42EP5 CDKN2D CEBPB CELF2 CELSR1 CERS6 CFD CHRDL1 CHST15 CILP CLDN5 COL14A1 COL1A1 COL1A2 COL3A1 COL5A2 COL6A1 COL6A2 COL6A3 COLEC12 CRACR2B CRISPLD2 CRYAB CTDSPL CTSD CTSH CTSS CXCL12 CYBRD1 CYGB DCN DHODH DKK3 DLG1 DLGAP2 DLL4 DMTN DOCK5 DOCK6 DOCK8 DSP DTX1 DYSF ECSCR EEIG1 EFNA1 EFNA5 EGFR ELAPOR2 EMP3 ENDOD1 ENTREP1 EPB41L2 EPS8 F2RL3 F8 FABP4 FABP5 FAM107A FAM13A FAM174B FBLN1 FBLN2 FBLN5 FGF7 FGL2 FIBIN FLT4 FOXC2 FRMD4B FSCN1 FSTL1 FXYD1 FXYD6 GALNT18 GAS1 GCNT1 GFUS GGT5 GIMAP1 GIMAP5 GIMAP8 GJC2 GMFG GNG11 GPC6 GPNMB GPR146 GPX3 GSN GUSB GYPC HECW2 HHEX HID1 HLA-E HMBOX1 HOMER3 HOXD3 HOXD8 HOXD9 HSPB6 HYAL2 ID3 IFITM1 IGFBP6 IL7 IPO11 ISG20 ITGA1 ITGA9 JUP KALRN KANK3 KAT2B KAZN KBTBD11 KDR KIAA1671 KLHL4 LAMA2 LAMA4 LAPTM5 LAYN LDHB LGALS3BP LMO2 LMO3 LOX LPAR1 LRATD1 LRCOL1 LRP1 LRRC1 LSAMP LTC4S LUM LY6E LYN LYVE1 MAF MAMDC2 MAP3K1 MAP3K20 MAP3K5 MAP4K2 MBOAT1 MDFIC MFAP5 MFGE8 MFNG MGAT5 MGP MGST1 MGST2 MICAL3 MMP2 MMRN1 MPP7 MRC1 MXRA8 MYO1B MYO5C MYOC NDN NECTIN3 NEGR1 NFIL3 NHSL1 NINJ1 NOVA1 NR2F2 NRG3 NRP2 NTAN1 NTN1 NTS OAF OLFML3 OSBP2 PALD1 PALM PARD6G PCLO PCOLCE2 PCSK5 PCSK6 PDE1A PDE4B PDGFC PDGFRA PDGFRB PEAR1 PELI2 PGM5 PHLDB3 PID1 PIEZO1 PIEZO2 PKHD1L1 PLAGL1 PLD1 PLEKHA5 PLIN5 PLPP1 PODN POLB PPARG PPFIBP1 PPP1R2 PPP1R9A PRKAA2 PRKAR1B PROCR PROX1 PRR16 PRR5 PTGIS PTN PTPN14 PTPN3 PTPRE RAB11FIP1 RAB11FIP5 RAB34 RAB6B RADIL RASGRP3 RASSF9 RCSD1 REEP1 RELN RHOBTB3 RHOJ RND3 S100A10 SAMHD1 SCARA5 SCN3B SCNN1B SDC2 SEC14L2 SELENOM SEMA3A SEMA3D SEMA6A SERINC5 SERPINA3 SERPINF1 SERPING1 SESN3 SFRP2 SGIP1 SH3BP2 SHC1 SHC2 SIRPA SIRT2 SLC22A23 SLC24A1 SLC27A3 SLC35F6 SLC38A1 SLC7A1 SLCO2B1 SLIT2 SLIT3 SMAD1 SMAGP SMOC1 SMYD2 SNCA SNCG SNTG2 SOD3 SOX5 SPARC SPARCL1 SPHK1 SPOCK1 SPON2 SRGAP3 ST6GALNAC3 STK32B STMN1 STON2 STOX2 STX7 STXBP6 SVEP1 SYN3 SYNM SYT1 TAL1 TANC2 TBX1 TECPR1 TFF3 TFPI THSD1 THSD4 TIE1 TIPE1 TIPE3 TLL1 TLN2 TM4SF18 TRAPPC10 TSC22D3 TSPAN5 TTN UAP1 USP13 USP31 UST VAV3 VIT VPS35L WFS1 ZDHHC14 ZFAND5 ZNF467

Column: mmc5.xlsx-Smooth_Muscle_Cell_SC_DEGs-Gene
Genes (378): ABCA6 ABCA8 ABCA9 ABCB1 ABCG2 ACKR1 ACTA2 ACTC1 ACTG2 ACVRL1 ADAMTS5 ADAMTSL1 ADARB1 ADCY5 ADGRE5 ADGRL4 ADH1B AGR2 AKAP1 AKAP6 AKR1C1 ALDH1B1 ANKS1B AOC3 AOX1 AQP1 AQP3 ARHGEF10L ARHGEF25 ATP1A2 ATP1B1 BAG2 BAIAP2L1 BCAT1 BDKRB2 BICC1 BMP4 C19orf33 C1QTNF7 C1R C1S C3 C7 C8orf88 CACNA1C CACNA1H CACNB2 CALCRL CAMK2G CAP2 CAPS CASQ2 CD248 CD34 CD93 CFD CFH CHCHD10 CHRM3 CILP CITED4 CKB CLDN4 CLEC11A CLEC2B CLIC2 CLMN CLMP CNN1 CNTN1 COL21A1 COL4A5 COL4A6 COL6A3 CPM CPVL CREB5 CRIP1 CRYAB CSDC2 CSPG4 CSRP1 CTPS1 CTSC CTSF CTSK CXCL12 CYGB CYYR1 DAB2 DACT3 DBNDD2 DCN DENND2C DES DGKB DGKG DMD DMPK DPT DSTN DTNA DYNC1I1 EBF3 ECRG4 EDNRB EFEMP1 EHF ELF3 EMCN EZR FAM107A FAT1 FBLN1 FBLN2 FBLN5 FBN1 FBXL22 FBXO32 FHL1 FHL3 FILIP1 FKBP11 FLNA FLNC FSTL1 FXYD3 FXYD5 FZD4 GALNT15 GALNT17 GAS1 GCHFR GCLC GDF15 GGT5 GIMAP7 GJA1 GJA4 GPNMB GPRC5C GPX2 GPX8 GRIP1 GSN HACD1 HEG1 HES4 HEYL HIC1 HLA-DPA1 HLA-DQA1 HPSE2 HSD17B6 HSPB7 HSPB8 HYAL2 IDH2 IFI27 IFITM1 IFITM2 IGFBP4 IL15RA IL16 IL1R1 ILK IMPA2 IRAG1 ITGA1 ITGA3 ITGA7 ITIH5 ITM2A JAM2 JPH2 KAZN KCNAB1 KCNMA1 KCNMB1 KCNQ5 KCNT2 KLF5 KLHL23 KRT13 KRT17 KRT18 KRT19 KRT7 KRT8 LAMA2 LDB3 LEPR LMO2 LMO7 LMOD1 LPAR1 LPP LRP1 LRRC32 LSAMP LTBP4 LUM MACROD2 MAP1B MATN2 MCAM MCRIP2 MCTP1 MFAP4 MGP MICAL1 MMP2 MMRN1 MPP7 MRGPRF MSRB1 MSX1 MUSTN1 MXRA8 MYCT1 MYH11 MYH14 MYL6 MYL9 MYLK MYOCD MYOM1 MYZAP NADK2 NALF1 NCAM1 NCKAP1L NCS1 NEDD4L NHERF2 NIBAN1 NME4 NNMT NOL3 NOTCH3 NPR1 NT5DC3 NTRK3 OGN OLFML3 OMD P2RX1 PALLD PALMD PAMR1 PATJ PAWR PCDH7 PCOLCE PCOLCE2 PCP4 PCSK7 PDCL3 PDGFRA PDLIM7 PDPN PGM5 PHLDA2 PHLDA3 PI16 PID1 PITX2 PLEKHO1 PLN PLTP PMP22 PODN PODXL PPARG PPP1R12B PPP1R14A PRR16 PRUNE2 PSCA PSD PTGS1 PYGB QSOX1 RAB23 RAMP1 RAMP2 RANBP3L RAPGEF4 RASGRP2 RASL12 RASSF3 RASSF4 RBFOX3 RBM47 RBP1 RBPMS2 RCAN2 RERGL RFTN1 RGS5 RNF150 RRAD RSPO3 S100A2 S100A9 S100P S1PR1 SBSPON SCARA5 SDC1 SELP SEMA4B SEMA5A SERPINA3 SERPINF1 SERPING1 SFN SFRP1 SFRP2 SGCA SH3BGR SH3BP5 SLC25A23 SLC25A4 SLC2A4 SLC2A8 SLC43A3 SLC6A8 SLC7A5 SLC8A1 SLC9A9 SLCO2A1 SLMAP SLX9 SMTN SNTA1 SORBS1 SORBS2 SORL1 SORT1 SPEG SPINT2 SPOCK1 SPON2 SPRY2 SRPX SVEP1 SVIL SYNM SYNPO2 TACSTD2 TAGLN TEAD3 TEK TENT5B TFPI TGFB1I1 TGFBR2 THBD TLN2 TMEM255B TMPRSS4 TNC TNS1 TPM1 TPM2 TSHZ2 TSPAN1 TSPAN2 TSPAN7 TTLL7 VCAM1 VCAN VCL VEGFC VIT WFDC2 ZNF521

Column: mmc5.xlsx-VSMC_SC_DEGs-Gene
Genes (988): A1BG ABCA1 ABCA10 ABCA6 ABCA8 ABCA9 ABCB1 ABCC1 ABCC4 ABCG2 ABHD2 ABI3BP ABL2 ABLIM1 ABLIM3 ACER3 ACKR1 ACTA2 ACTB ACTN2 ACTN4 ACVRL1 ADAM15 ADAMTS4 ADAMTS5 ADAMTSL1 ADARB1 ADCY3 ADCY4 ADCY5 ADCY6 ADD3 ADGRB3 ADGRD1 ADGRE5 ADGRG1 ADGRL2 ADGRL3 ADGRL4 ADH1B ADIRF ADM ADRA1A ADRA2A ADRA2C AFDN AGTRAP AHR AKAP1 AKAP6 AKR1C1 AKR1C2 AKR1C3 ALDH1A1 ALPK3 AMIGO2 ANAPC15 ANG ANKRD28 ANKS1B ANO2 ANOS1 ANTXR2 AOC3 AOX1 APOD APOL1 APOL3 APOLD1 AQP1 AR ARHGAP31 ARHGEF10L ARHGEF17 ARHGEF25 ARHGEF3 ARHGEF7 ARL15 ARL4A ARPC1A ASAP1 ATF3 ATP10A ATP11A ATP11C ATP1A1 ATP1A2 ATP1B3 AVPI1 AXL B3GALNT2 B4GALT5 BAIAP2 BANP BASP1 BCAM BCAT1 BCR BDKRB2 BGN BICC1 BMP4 BNC2 BOC BRSK2 BTG2 C11orf96 C12orf75 C1QTNF1 C1R C1RL C1S C1orf21 C3 C7 CABIN1 CACHD1 CACNA1A CACNA1C CACNA1H CACNB2 CADPS2 CALCRL CAMK2G CAP2 CARD8 CASP4 CASP9 CASQ2 CAV2 CAVIN2 CAVIN3 CBLB CBR3 CCDC107 CCDC68 CCDC80 CCL14 CCL23 CCN5 CCND1 CCNH CCNT1 CD248 CD302 CD320 CD34 CD40 CD74 CD82 CD93 CDC14A CDC14B CDC42EP3 CDC42EP5 CDH5 CDH6 CDK2AP2 CELF2 CEP112 CFD CFH CFI CFLAR CHCHD10 CHIC2 CHST12 CILP CITED4 CKB CKMT2 CLDN5 CLEC11A CLEC14A CLEC2B CLIC2 CLMN CLMP CNKSR3 CNN1 COL18A1 COL1A2 COL3A1 COL4A1 COL4A2 COL4A4 COL4A5 COL4A6 COL6A3 COL8A1 COQ10A COTL1 COX17 COX4I2 COXFA4 COXFA4L2 CPM CPVL CPXM2 CREM CRIP1 CRISPLD2 CRLF1 CRY2 CRYAB CRYBG3 CSDC2 CSGALNACT1 CSPG4 CSRP1 CSRP2 CTH CTSC CTSK CTSO CTTNBP2NL CUTC CXCL12 CYBA CYBRD1 CYCS CYGB CYP1B1 CYP4B1 CYTH1 CYYR1 DAAM2 DAB2 DACH1 DACT3 DAPK1 DBNDD2 DCLK1 DCN DENND3 DES DGKB DGKD DGKG DIPK2B DMD DMPK DNAJC27 DNM3 DOC2B DOCK11 DOCK4 DOCK9 DPT DPYSL2 DSE DSTN DTNA DUSP23 DUSP5 DUSP6 DUSP8 DYNC1I1 DYNC2H1 DYRK3 EBPL ECHDC1 ECRG4 ECSCR EDNRA EDNRB EFEMP1 EFHD1 EGFL7 EGLN3 EHD4 EIF4A3 ELK3 ELL2 ELMO1 EMCN EMD EML1 EMP1 ENAH ENG ENPEP ENPP2 EOGT EPB41L3 EPB41L4A EPHB4 EPHX1 ERAP2 ERBB4 ESYT2 EXOC6 F3 F8 FABP4 FADS3 FAM107A FAM171A1 FAR2 FAT1 FAT4 FAXDC2 FBLN1 FBLN2 FBLN5 FBN1 FBXO32 FCGRT FGD5 FGF7 FHL1 FHL5 FILIP1 FILIP1L FKBP11 FKBP9 FLI1 FLNA FLNB FLNC FLRT2 FLT1 FMNL2 FNIP2 FOS FOSL1 FOXC1 FOXC2 FOXK2 FOXP2 FRAS1 FRMD4A FRMD4B FRMD6 FRZB FSTL1 FXYD5 FYN FZD4 GADD45B GADD45G GALNT10 GALNT15 GARRE1 GAS1 GAS7 GASK1B GATA2 GATA6 GBP4 GCHFR GFRA1 GHR GIMAP4 GIMAP7 GJA1 GJA4 GLA GLI3 GLIS3 GLT8D1 GMFG GNA14 GNAQ GNG11 GNG7 GOLM1 GPC1 GPM6A GPR20 GPRC5C GPX8 GRIP2 GSE1 GSN GUCY1A1 GUCY1B1 H2BC5 H6PD HABP4 HACD1 HCFC1R1 HDGFL3 HEG1 HES4 HEY2 HEYL HIC1 HIPK2 HIPK3 HLA-B HLA-DMA HLA-DPA1 HLA-DPB1 HLA-DQA1 HLA-DRA HLA-DRB1 HOMER1 HPSE2 HRC HRH2 HSD17B11 HSPB2 HSPB7 HSPB8 HTRA1 HYAL2 ICA1 ICAM1 ICAM2 ID4 IFI16 IFI27 IFI6 IFITM1 IFITM2 IFNAR2 IGF1 IGF2BP2 IGFBP3 IGFBP4 IKBIP IKBKB IL13RA1 IL15RA IL16 IL1R1 IL33 IL3RA IL6R IL6ST ILK INHBA INPP1 INPP4B INPP5A INSIG1 IP6K2 IRAG1 IRAK3 ISLR ISYNA1 ITGA6 ITGA7 ITGA8 ITGA9 ITGB4 ITIH3 ITIH5 ITM2A ITPK1 ITPKC ITPR2 ITPRID2 JAG1 JAM2 JPH2 JUNB KANK2 KAZN KBTBD2 KCNA5 KCNAB1 KCNE4 KCNMA1 KCNMB1 KCNT2 KCTD12 KDR KIF1C KLF7 KLHL23 KLHL29 KLHL5 LAMA2 LAMA4 LAMB1 LBH LDB2 LDB3 LDOC1 LEPR LGALS3BP LGI4 LGR6 LHFPL2 LIFR LIMA1 LIMCH1 LIPA LMBR1 LMO2 LMO3 LMOD1 LPAR1 LPAR6 LPCAT2 LPCAT4 LPP LRIG3 LRMDA LRP1 LRRC1 LRRC10B LRRC32 LSAMP LTBP1 LTBP4 LUM LXN LY6E LYST MAMDC2 MAN1A1 MAP1B MAP3K11 MAP9 MARCKS MARCKSL1 MARK1 MATN2 MCAM MCC MCTP1 MCUB MDFIC MECOM MEF2D MET MFAP4 MFAP5 MFGE8 MGAT4A MGP MGST1 MICAL1 MICAL2 MID1 MMP2 MMP23B MMRN1 MMRN2 MOB2 MPZL2 MRGPRF MRPL33 MRPS6 MRTFB MSRB3 MT1A MT1E MT1M MTHFD2 MUSTN1 MXI1 MYCT1 MYH11 MYL6 MYL9 MYLK MYO10 MYO1B MYOC MYOCD MYOM1 MYOM2 MYRIP NAF1 NALF1 NAV1 NAV3 NBEAL1 NCOA7 NCS1 NDRG1 NEDD4 NEGR1 NEXN NFASC NFATC2 NFIL3 NHERF2 NHS NIBAN1 NKD1 NLGN1 NLRP1 NNMT NOL3 NOSTRIN NOTCH3 NOVA1 NPDC1 NPNT NPR1 NQO1 NR2F1 NR4A2 NR4A3 NRARP NRGN NRIP2 NRP2 NT5DC2 NT5DC3 NT5E NTF3 NTN1 NTRK2 NTRK3 NUDT4 OAF ODF2L OLFM1 OLFML2A OLFML3 OMD OPHN1 P2RX1 PALLD PALMD PAMR1 PARM1 PARP14 PARVB PCDH17 PCDH7 PCNX4 PCOLCE PCOLCE2 PCSK5 PCSK7 PDCL3 PDE2A PDE3A PDE4D PDE4DIP PDE5A PDE7B PDGFA PDGFRA PDGFRB PDIA4 PDLIM3 PDLIM4 PDLIM7 PDPN PDZD2 PDZRN3 PEAK1 PECAM1 PGAP1 PGD PGF PHLDA2 PHLDA3 PI16 PID1 PIEZO1 PIK3C2A PIK3R1 PIK3R3 PIP5K1B PIR PITPNC1 PKP4 PLA2G2A PLAAT4 PLAT PLCE1 PLCL1 PLCXD3 PLD1 PLEKHA5 PLEKHG1 PLEKHG3 PLEKHO1 PLIN2 PLN PLSCR1 PLSCR4 PLTP PLVAP PLXDC2 PMEPA1 PMP22 PODN PODXL POFUT4 POSTN PPFIA2 PPFIBP1 PPL PPP1CB PPP1R12A PPP1R12B PPP1R12C PPP1R14A PPP1R3C PPP2R2B PPP3CA PRCP PRDM16 PREX2 PRKCH PRKD1 PRKD2 PRKG1 PRMT9 PROCR PROS1 PRR16 PRSS23 PRXL2A PSMB8 PSMB9 PTGDS PTGIR PTGIS PTP4A3 PTPN12 PTPRB PTPRM PTPRS PXK PXN QSOX1 RAB20 RAB8B RAD51B RAI14 RALB RALGAPA2 RALGDS RAMP1 RAMP2 RAMP3 RANBP3L RAPGEF4 RARRES1 RARRES2 RASA1 RASA4 RASGRP2 RASIP1 RASL11A RASL12 RBKS RBM24 RBMS2 RBP1 RBPMS2 RCAN2 RCN1 RDH10 RDX RERG RERGL RFTN1 RGCC RGS5 RGS6 RHOB RHOJ RHOU RIN2 RNASE1 RND3 RNF152 RNF217 RORA RPGR RPS6KA2 RRAD RRAS RSPO3 RYR2 RYR3 S100A10 S100A13 S100A16 S1PR1 SAMHD1 SASH1 SBSPON SCARA5 SCARB2 SEC14L1 SELE SELENOM SELENOP SELP SEMA3C SEMA3E SERPINA3 SERPINE1 SERPINF1 SERPING1 SERPINI1 SERTAD1 SETD7 SFRP1 SFRP2 SGCA SGK1 SH3BGR SH3BGRL SH3BP5 SH3D19 SH3PXD2B SHANK3 SHB SHE SHROOM4 SLC1A5 SLC20A1 SLC22A3 SLC25A4 SLC27A5 SLC2A13 SLC2A3 SLC38A1 SLC6A8 SLC7A2 SLC7A5 SLC9A9 SLCO2A1 SLFN5 SLIT2 SLPI SLX9 SMAD1 SMAD7 SMARCD3 SMIM10 SMIM12 SMPDL3A SMTN SNCG SNED1 SNTA1 SNTB1 SNTB2 SNTG2 SORBS1 SORBS2 SORBS3 SORT1 SOX18 SOX6 SPATA6 SPDYA SPEG SPNS2 SPOCK1 SPON1 SPON2 SPRY1 SPTBN1 SPTLC2 SRGAP1 SRL SRPX SRPX2 SSH1 ST6GAL1 ST6GALNAC3 STARD4 STIM2 STXBP1 SUCO SULF2 SUSD2 SUSD5 SVEP1 SWAP70 SYNM SYNPO2 SYTL4 TACC2 TACR1 TAGLN TAMALIN TANC2 TBC1D1 TBC1D16 TBX2 TC2N TCF4 TCN2 TEAD3 TEK TENT5B TFPI TGFB1I1 TGFBR2 TGFBR3 THBD THSD7A TIAM1 TIE1 TIMP1 TINAGL1 TJP2 TLL1 TLN1 TLN2 TM4SF1 TMEM131L TMEM181 TMEM184C TMEM255B TMEM35B TMEM38B TMEM51 TMEM87B TMEM88 TMEM91 TMSB10 TMT1A TMTC2 TNC TNFAIP1 TNFAIP2 TNFRSF10B TNFRSF10D TNFRSF12A TNFSF10 TNS1 TNXB TOB1 TOB2 TP53I11 TPBG TPD52L1 TPM1 TPM2 TPM3 TPST1 TPST2 TRIM22 TRNP1 TSC22D1 TSHZ2 TSPAN18 TSPAN4 TSPAN7 TTLL7 TWIST2 TXNDC5 TXNIP UACA UBA2 UBR1 UPP1 USP2 USP37 UST VAMP5 VASN VCAM1 VCAN VEGFC VIT VPS37B VWA1 VWF WARS1 WASF3 WDR1 WFDC1 WNT2B WTIP WWTR1 YES1 ZBED3 ZBTB7C ZFHX3 ZFP36L2 ZFPM2 ZNF10 ZNF141 ZNF217 ZNF331 ZNF385D ZNF521 ZNF703 ZNRF2
